Paper: PMC8520530 (part 1 of 2)
Source: Rummagene, which extracts columns of genes from supplementary tables. Genes are given as human symbols even where the study used another organism, and not in the table's order.

Column: 41420_2021_687_MOESM3_ESM.xlsx-Level1-Unnamed_3
Caption: of 9 time-ordered levels (denoted L1–L9). As shown in Fig. 2A and Supplementary Table **S2**  Supplementary Table S2
Genes (10): ADARB1 CCNDBP1 GIGYF1 HMGCS1 LUC7L3 MAT2B PPP3CA RPL15 TLE3 ZBTB39

Column: 41420_2021_687_MOESM3_ESM.xlsx-Level2-Unnamed_3
Caption: of 9 time-ordered levels (denoted L1–L9). As shown in Fig. 2A and Supplementary Table **S2**  Supplementary Table S2
Genes (95): AARS1 ABCB6 ABLIM1 ACBD5 ACVR2B ADARB1 AHNAK ANK3 ANKFY1 ANKRD12 ANKRD13B ASPSCR1 ATXN7L3B BAG1 BCOR C9orf72 CBX6 CCND2 CHD7 CHL1 CLIC4 COIL DACT1 DAZAP1 DENND2A DGLUCY DIAPH1 ECPAS EIF4H EMD EYA1 FBXO44 FDPS FZD5 GAL3ST3 GIGYF1 GIGYF2 GIPC1 H4C16 HDGF HMGCS1 HNRNPH3 HNRNPU HSP90AA1 IKBKG KDM1A KDM2A LMO7 MRAS MTR MYH14 NDUFA13 NHLRC2 PGPEP1 PILRB PPP2R5D PRNP RANBP10 RPRD2 RSKR SAMD4B SAMD8 SERINC1 SET SMAD7 SMG5 SNX1 SREBF1 STYX SUB1 TBC1D13 TFCP2 TMEM86A TMEM97 TMTC3 TPM1 TPRN TRIP6 TSPYL4 TUT4 UBE2Z UFL1 UGCG UQCRB WDSUB1 WWTR1 XRN1 YWHAE ZBED5 ZBTB39 ZNF30 ZNF316 ZNF561 ZNF706 ZNHIT6

Column: 41420_2021_687_MOESM3_ESM.xlsx-Level3-Unnamed_3
Caption: of 9 time-ordered levels (denoted L1–L9). As shown in Fig. 2A and Supplementary Table **S2**  Supplementary Table S2
Genes (1053): AAR2 AARS1 ABCB6 ABCC5 ABL2 ABLIM1 ACBD5 ACLY ACO1 ACOX1 ACP6 ACSL3 ACTC1 ACVR2B ADAM15 ADAR ADCY7 ADGRB2 ADNP AFF4 AFTPH AGGF1 AGO1 AGO4 AGPAT3 AHNAK AHSA1 AIRIM AKT2 ALDH2 ALG2 ALS2 AMBRA1 AMIGO1 AMOT AMOTL1 ANK2 ANK3 ANKFY1 ANKHD1-EIF4EBP3 ANKRD12 ANKRD13B ANKRD17 ANKRD50 ANKRD52 ANXA4 AP2B1 APH1B APOL4 APP APPL2 ARFGAP1 ARFGEF1 ARFRP1 ARHGAP35 ARHGAP5 ARHGEF12 ARHGEF28 ARHGEF6 ARIH1 ARL10 ARL5B ARL8A ARMCX1 ASCC3 ASPSCR1 ASXL2 ATAD3A ATF7 ATM ATP2B1 ATP8A1 ATXN2L ATXN7L3B AVL9 AXIN1 AZIN1 B3GALNT1 B4GALT1 B4GALT5 B4GAT1 BAG1 BAG4 BAP1 BAZ1A BAZ1B BBX BCAP29 BCL2L2 BCL9 BCOR BCORL1 BICD2 BLCAP BLOC1S3 BLTP1 BLTP2 BMPR2 BOD1 BPTF BRAT1 BRD4 BROX BRWD1 C1QTNF6 C1orf52 C21orf58 C21orf91 C2CD3 C3orf18 C5orf63 C6orf120 C9orf72 CA2 CAB39 CAD CADPS CAMSAP2 CAMTA1 CAND2 CAPN5 CAPRIN1 CAPZA2 CARF CASP6 CASP8 CAVIN1 CBFB CBLL1 CBX5 CBX6 CBY1 CCAR1 CCDC117 CCDC138 CCDC28A CCDC47 CCDC50 CCDC59 CCDC82 CCDC91 CCNB1 CCND1 CCNE2 CCNJ CCNL2 CD151 CD47 CDADC1 CDC25B CDC27 CDC37L1 CDC42 CDC42BPB CDC5L CDIPT CDKN1B CDV3 CERT1 CFAP70 CGNL1 CHD3 CHD7 CHL1 CHML CHORDC1 CHSY1 CHUK CIZ1 CKB CLASP1 CLIC4 CLIC5 CLSTN1 CMBL CNIH1 CNKSR3 CNOT1 CNOT12 CNOT9 CNPPD1 COG2 COIL COMMD2 COMMD7 COMT COPA COPS3 COPS6 COX20 CPAP CPS1 CPSF6 CREB1 CREB3L2 CRK CS CSDE1 CSF1 CSNK1A1 CSNK1E CSNK1G1 CTDP1 CTNNB1 CTR9 CUL2 CUL3 CWC15 CYB561 CYB5B CYLD DACT1 DAGLB DAZAP1 DBNDD2 DCAF10 DCAF12 DCAF7 DCTN4 DDX3X DDX46 DDX6 DENND2A DENND4A DENND4B DENND6A DFFA DGLUCY DIAPH1 DIP2A DIPK1B DKC1 DMD DNAJA2 DNAJA3 DNAJC21 DNAL1 DNAL4 DNM1L DNMT3A DOK4 DOP1A DOP1B DPAGT1 DPP8 DSG2 DST DTNA DUSP3 DVL3 DYNC1H1 DYRK3 DYSF E2F1 ECPAS EDC3 EDEM3 EDF1 EEF2 EFNA1 EFNB2 EHBP1 EHD2 EID1 EIF1 EIF2B3 EIF2B4 EIF2S1 EIF3A EIF4B EIF4G2 EIF4H EIF5AL1 ELAC2 ELK4 EMC10 EMC2 EMD EMSY ENPP2 ENTPD5 EPG5 EPHA2 EPHB2 EPRS1 ERBIN ERCC2 ERCC4 ERCC6 ERF ERICH1 ERLIN1 EXOC5 EYA1 FAM131B FAM171A2 FAM171B FANCM FAR1 FARSA FASN FASTKD4 FBLN5 FBRS FBXL14 FBXO28 FBXO34 FBXO44 FEM1B FGF2 FHIP1A FIZ1 FKBP10 FKBP8 FOXJ2 FOXN3 FUBP1 FXR1 FZD5 G3BP1 G3BP2 GARRE1 GART GATAD2B GCN1 GFAP GGCX GID4 GIGYF2 GINM1 GIPC1 GLS GMFB GNL1 GOLGB1 GOLPH3L GOPC GOSR1 GPAM GPR137 GPR137B GPR75 GPRIN3 GPS1 GRK2 GSK3B GSPT1 GSR GTF2A1 GTF3C1 GTF3C4 GXYLT1 H2AX H4C16 HACE1 HACL2 HDGF HDLBP HEATR5A HEATR6 HECTD1 HELZ HERC4 HERPUD2 HIF1AN HIPK1 HIPK2 HIVEP2 HMGA1 HNRNPA1 HNRNPA2B1 HNRNPA3 HNRNPD HNRNPH3 HNRNPK HNRNPU HNRNPUL1 HNRNPUL2 HOOK3 HRH1 HSP90AA1 HSP90AB1 HSPA14 HSPA9 HSPD1 HUWE1 HYAL1 HYCC2 IBTK ICE1 ICMT IDH3A IER5 IFNAR1 IFNLR1 IGF1R IGF2 IGF2R IKBKG IL32 ILF3 INPPL1 INSR INTS6L IPO5 IPO7 IPPK IRF3 ISYNA1 ITGA5 ITPR2 IWS1 JAK1 JOSD1 KBTBD2 KCNH2 KDM1A KDM2A KHDRBS1 KIAA0232 KIAA0513 KIF1B KIF3B KIF5B KIFBP KLC1 KLHDC10 KLHL7 KMT2B KMT2D KPNA1 KPNA5 KPNA6 KPNB1 KRAS KTN1 LAMA2 LAMA5 LAP3 LARP1 LARP4 LARP4B LCOR LENG8 LEPROT LIG1 LIG4 LMAN1 LMBR1 LMLN LMO7 LONP1 LONP2 LOXL2 LPGAT1 LRCH3 LRP6 LRRC58 LTN1 LUZP1 LZIC LZTS2 M6PR MACF1 MAEA MAML3 MAP1A MAP2K3 MAP3K20 MAP3K9 MAP4 MAP7D3 MAPK14 MAPK1IP1L MAPRE1 MARVELD1 MAT2A MAVS MB21D2 MBIP MBNL1 MCM7 MCMBP MCRIP1 MDK MDN1 MED12 MEF2C MEPCE MEX3B MEX3C MFAP3 MFF MFN2 MFSD12 MGA MIA3 MICAL3 MIER3 MINDY2 MLF2 MLLT10 MLLT6 MME MMGT1 MMUT MNAT1 MORC2 MORF4L1 MOSPD1 MPHOSPH9 MPZL3 MRAS MRNIP MSH6 MSL2 MST1R MTA2 MTAP MTCL2 MTF1 MTMR1 MTO1 MTR MTURN MTX3 MVK MYADM MYCBP2 MYH10 MYH14 MYORG MYSM1 N4BP2 NAA10 NAA15 NAA35 NAA40 NAA50 NACA NADK2 NANP NAPA NAT10 NCBP2 NCOA5 NCOR1 NDC1 NDFIP1 NDUFA13 NEBL NELFCD NEMF NEO1 NFAT5 NFE2L1 NFIB NFX1 NHLRC2 NISCH NME4 NNT NOP58 NPAT NPC1 NPDC1 NPEPPS NR1H2 NRBP1 NREP NRIP1 NRP1 NRP2 NSD1 NSD2 NT5M NTN4 NUCLEOLIN NUFIP2 NUP155 NUP188 NUP210 NUP214 NUP43 OAZ1 OBSL1 OGFOD1 OPTN ORMDL3 OSBP OSBPL2 OTUD3 OTUD4 PAAF1 PABPC1 PABPN1 PACC1 PAFAH1B2 PAK4 PALS1 PANK2 PANK3 PAQR4 PARG PARP1 PARP16 PATL1 PBX3 PCGF5 PCSK6 PDCD11 PDE4DIP PDS5A PDZD8 PEA15 PEF1 PEG10 PERP PGM1 PGM2L1 PHACTR4 PHLDB2 PIGG PIGS PILRB PIP5K1A PJA2 PKM PKN2 PLAA PLEKHA8 PLEKHB2 PLXNA1 PNISR POFUT4 POGK POLE POLR1A POLR1F POLR2A POLR2D POM121 POU2F1 PPARD PPIL6 PPM1A PPP1R10 PPP1R37 PPP2R5D PRIMPOL PRKACA PRKCSH PRNP PRPF40A PRPF8 PRR3 PRRC1 PRRC2B PRRC2C PSMB6 PSMD1 PSMD10 PSMD2 PSRC1 PTAR1 PTBP1 PTPRF PUM2 PURA PURB QPCTL QSER1 R3HDM2 RAB10 RAB14 RAB3GAP1 RAB9B RABL6 RALGAPB RAN RANBP10 RANBP2 RANBP6 RANBP9 RAP2C RAPGEF1 RARG RBCK1 RBM12B RBM26 RBM6 RBM7 RBMXL1 RBSN RDX RFC4 RFT1 RFTN2 RIF1 RIOX2 RLIM RNF145 RNF168 RNF20 RNF213 RNF40 RO60 ROCK2 RPF2 RPP14 RPP25 RPRD2 RPS6KA3 RPS6KB1 RRM2B RSKR RTL10 RTL6 RUFY2 RUNDC1 RUVBL1 S100B SACM1L SAFB2 SAMD10 SAMD4B SAMD8 SAMTOR SBNO1 SCAMP3 SCAND1 SCARA3 SCD SCMH1 SCML2 SCRIB SCYL1 SCYL3 SDCBP SDF4 SEC23A SEC24A SEC31B SECISBP2L SELENOI SELENOW SEMA3C SEMA5A SENP2 SENP5 SEPTIN6 SERBP1 SERINC1 SERPINI1 SET SETD5 SF3B2 SF3B3 SF3B4 SGTB SH3BP4 SH3BP5L SH3KBP1 SH3PXD2A SHOC2 SHPRH SIAE SIK3 SIN3B SIRAL2 SKIC3 SLC1A4 SLC20A2 SLC25A3 SLC25A39 SLC29A3 SLC2A1 SLC2A12 SLC2A13 SLC31A1 SLC35A4 SLC35H1 SLC38A9 SLC44A2 SLC5A6 SLC8A1 SLC9A8 SLF2 SLFN11 SLK SLU7 SLX4 SMAD5 SMAD7 SMC1A SMC3 SMC4 SMG5 SMIM13 SMU1 SNAPC4 SNRNP200 SNX1 SNX12 SOCS4 SOCS6 SOCS7 SOX4 SP1 SPAG9 SPART SPRED1 SPTAN1 SPTBN1 SRCAP SRCIN1 SRD5A1 SREBF1 SRPK1 SRPRA SRPRB SRRM2 SRRT SRSF2 SSR2 SSTR1 STAT2 STAU1 STAU2 STRBP STRN4 STX16 STX6 STXBP1 STXBP5 STYX SUB1 SUPT16H SUZ12 SVIL SYNJ2BP SYT11 SZT2 TAB2 TAF1A TAL1 TAOK1 TAOK2 TAPBP TARS1 TASOR2 TBC1D10B TBC1D13 TBC1D23 TBC1D9 TBCD TCF3 TCP1 TEAD1 TET3 TFCP2 TGIF2 THTPA THUMPD1 TIA1 TIAL1 TIMM50 TLN1 TM9SF3 TMBIM6 TMED2 TMEM106B TMEM170A TMEM263 TMEM33 TMEM41A TMEM86A TMEM87B TMEM97 TMOD3 TMPO TMTC3 TMUB1 TNIP1 TNK2 TNKS2 TNPO1 TNPO2 TNRC6A TNRC6B TOP1 TOP2A TOR4A TOX4 TPMT TPR TPRN TRAK1 TRAM2 TRAPPC10 TRIM24 TRIM28 TRIM37 TRIM41 TRIM65 TRIM68 TRIP10 TRIP11 TRIP12 TRIP6 TRMU TRO TSC22D2 TSLIG3A TSPYL1 TSPYL4 TTC33 TTC39B TTLL7 TTYH3 TUBB TUBB2B TUBB4B TUBD1 TUT4 TXLNG TXNRD1 U2AF2 UBA1 UBA6 UBE2G2 UBE2K UBE2Q1 UBE2V1 UBE2Z UBE3C UBE4A UBFD1 UBR3 UBR4 UBTD2 UBTF UBXN2A UFL1 UGCG UGGT1 UHMK1 UNC119B UNG UNK UQCRC1 UQCRQ URGCP URI1 USP10 USP14 USP22 USP24 USP3 USP48 USP9X UTP25 UTP4 UTRN VAMP2 VAMP3 VANGL1 VANGL2 VAPB VEGFA VHL VPS13C VPS26C VPS52 VPS54 WAC WAPL WDFY3 WDR27 WDR3 WDR6 WDR82 WDSUB1 WIPF2 WSB2 WWC3 WWTR1 XIAP XPC XPO1 XPO5 XRN1 YES1 YTHDF1 YWHAE YWHAQ YWHAZ YY1AP1 ZBED3 ZBED5 ZBTB41 ZBTB47 ZBTB5 ZBTB7A ZC3H12C ZC3H14 ZC3H4 ZC3HC1 ZFP36L1 ZFYVE19 ZHX1 ZHX2 ZKSCAN1 ZKSCAN5 ZMAT2 ZMIZ1 ZMYM4 ZNF12 ZNF121 ZNF16 ZNF184 ZNF2 ZNF211 ZNF230 ZNF24 ZNF30 ZNF316 ZNF317 ZNF354A ZNF432 ZNF503 ZNF512B ZNF518A ZNF561 ZNF566 ZNF581 ZNF592 ZNF611 ZNF639 ZNF644 ZNF654 ZNF664 ZNF678 ZNF697 ZNF706 ZNF8 ZNF91 ZNHIT6 ZSCAN9 ZSWIM1 ZW10 ZXDC ZYG11B

Column: 41420_2021_687_MOESM3_ESM.xlsx-Level4-Unnamed_3
Caption: of 9 time-ordered levels (denoted L1–L9). As shown in Fig. 2A and Supplementary Table **S2**  Supplementary Table S2
Genes (1156): A4GALT AARS2 ABCA3 ABL2 ABRAXAS1 ACACA ACBD3 ACBD5 ACLY ACTR1A ACTR2 ACTR3 ACVR2B ADAM9 ADCY7 ADIPOR1 ADIPOR2 ADNP ADRM1 AEN AFF4 AFG2A AGO2 AGO4 AGPAT3 AHCTF1 AHCYL1 AHNAK AHSA1 AK6 AKAP13 AKAP5 AKAP9 AKIRIN1 AKT1S1 ALDH18A1 ALG1 ALS2 AMMECR1L ANK3 ANKMY2 ANKRD13C ANKRD17 ANKRD33B ANKRD40 ANKRD50 ANKRD52 ANTXR2 AP1AR AP1G1 AP2B1 AP3M1 APOL6 AQR ARCN1 ARF6 ARFGEF1 ARHGAP12 ARHGAP35 ARID2 ARID4B ARIH1 ARL1 ARL10 ARL6IP6 ARL8A ARMC8 ARMC9 ARMCX3 ARV1 ASB6 ASCC3 ASH1L ATAD2B ATF6 ATG16L1 ATG3 ATG7 ATL3 ATM ATN1 ATP13A3 ATP2A2 ATP6AP1 ATP6V1A ATXN7L2 ATXN7L3 AVL9 B3GNT5 B4GALT1 B4GALT5 B4GAT1 BAG2 BAG3 BAG6 BAHD1 BAMBI BAZ1A BAZ1B BBX BCAT2 BCL2 BCL2L2 BCL9L BCOR BCR BICD2 BLTP1 BLTP2 BMI1 BMPR2 BMS1 BOD1 BPNT2 BPTF BRD4 BRI3BP BRMS1L BRPF3 C11orf24 C12orf57 C1orf115 C21orf91 C2orf69 C3orf38 C5orf24 CA2 CAMSAP1 CAMSAP2 CAPN15 CASP2 CAVIN1 CBLL1 CBX1 CBX5 CBX6 CBY1 CCAR1 CCDC14 CCDC47 CCDC90B CCDC9B CCNA2 CCNB1 CCND2 CCP110 CCPG1 CCT5 CCT7 CD164 CD226 CD274 CD2AP CD47 CD93 CD99L2 CDC23 CDC27 CDC40 CDC42BPB CDCA3 CDIP1 CDK13 CDK14 CDK17 CDK5R1 CDK5RAP1 CDKAL1 CDKN1B CDKN2C CDR2 CELF1 CELSR1 CENPN CEP43 CEP89 CEP97 CERS2 CHCHD10 CHD4 CHERP CHGB CHMP7 CHST3 CHSY1 CHURC1 CLIC4 CLOCK CLPB CLPTM1 CNEP1R1 CNIH1 CNKSR3 CNN3 CNOT1 CNOT6 COA7 COIL COL15A1 COLGALT1 COPS3 COQ9 COX5A CPD CPLANE1 CPOX CPS1 CPSF6 CPT1A CRCP CRK CRKL CRTC3 CSF1 CSGALNACT1 CSK CSNK1A1 CSNK1G1 CSTF2T CTNND1 CUL2 CUX1 CYB561D1 CYP2U1 DAD1 DAGLB DAZAP1 DAZAP2 DCAF1 DCAF10 DCAF7 DCP1A DCP2 DCTN4 DCTN5 DCUN1D1 DDX18 DDX19A DDX21 DDX3X DDX46 DDX56 DDX6 DEGS1 DENND2B DENND4A DENND4B DESI1 DFFA DGKG DHDDS DHX33 DIAPH1 DICER1 DIP2C DMD DNA2 DNAJA1 DNAJC13 DNAJC21 DNAL1 DNMT3A DOCK3 DONSON DPP9 DROSHA DSG2 DST DSTYK DTX1 DTX3L DVL3 DYNLL1 DYRK2 E2F3 EDEM3 EEF2 EFCAB14 EHD2 EHD3 EIF1 EIF2AK4 EIF2S1 EIF2S3 EIF3A EIF3C EIF4E EIF4E2 EIF4G1 EIF4G2 EIF4G3 EIF4H EIF5B ELK4 ELMOD2 ELP1 ELP6 EMD ENPP4 ENSA ENTPD4 ENTPD7 EP300 EPB41 EPHA2 EPRS1 ERAP1 ERBIN ERCC2 ERLIN1 ERO1A ETV1 EWSR1 EXOC5 EXOG EXOSC6 FAF2 FAM120A FAM20B FAM3C FANCC FASN FBXO11 FBXO28 FBXO45 FBXO8 FBXW2 FERMT2 FERRY3 FGF2 FHIP1A FICD FITM2 FKBP14 FKBP4 FKTN FOXK2 FRA10AC1 FRY FZD5 G3BP1 G3BP2 GAB1 GALNT10 GALNT7 GANAB GAPVD1 GATAD1 GATAD2A GATAD2B GDF11 GDI1 GFPT1 GGA2 GGCX GGNBP2 GID8 GIPC1 GJC1 GLCCI1 GLI3 GLS GLYR1 GMNN GMPS GNA11 GNL3L GOLGA2 GOLGA3 GPATCH11 GPATCH2L GPD2 GPN3 GPX7 GRSF1 GSDMB GSK3A GSK3B GSKIP GSPT1 GTF3C2 GTF3C4 GXYLT1 HACE1 HAT1 HAUS2 HDAC2 HDGF HDLBP HEATR5A HEATR6 HECTD1 HECTD3 HECTD4 HEG1 HERC1 HERC4 HIF1AN HIKESHI HIPK1 HK1 HMG20A HMGA1 HNRNPA1 HNRNPA2B1 HNRNPC HNRNPD HNRNPF HNRNPH3 HNRNPK HNRNPR HNRNPU HNRNPUL2 HPS5 HRH1 HSP90AA1 HSPA12A HSPA4L HSPB8 HTATSF1 HUWE1 HYCC1 HYPK IARS1 ICE1 IFNAR1 IFNGR2 IFT122 IFT54 IGF2R ILF3 ILRUN INCENP ING1 INSR INTS13 IPO7 IPO8 IPO9 IRGQ ISCA1 ITCH ITGA2 ITGA3 ITGB1 ITPKB IWS1 JADE3 JMY KAT6A KATNAL1 KATNBL1 KCNJ2 KCTD15 KDM1A KDM3B KDM5A KHDRBS1 KIAA0232 KIAA0513 KIDINS220 KIF13A KIF3B KIF5B KIFBP KIFC3 KLC1 KLHDC10 KLHL18 KLHL20 KLHL24 KLHL42 KLHL7 KMT2B KMT2C KMT2D KMT5B KPNB1 KRAS KRR1 LAMA5 LARP1 LCOR LDLRAD4 LEPROT LEPROTL1 LIMCH1 LMAN1 LMBR1 LONP2 LPCAT1 LPGAT1 LPP LRCH1 LRP5 LRRC45 LTN1 LUZP1 LYRM1 LYRM7 LYSMD3 M6PR MAD2L1 MAD2L1BP MAFG MAN1A1 MAP2K4 MAP3K20 MAP3K3 MAP3K7 MAP3K9 MAP4 MAP6 MAPK14 MAPK1IP1L MAPK6 MAPK8IP1 MAPKAPK5 MAPRE1 MARCKS MARK1 MARK2 MAT2A MAVS MCAM MCM3 MCMBP MCRIP2 MECP2 MED1 MED13 MEN1 MEPCE MESD METTL22 METTL2B MEX3C MFN2 MFSD12 MIEF1 MINDY2 MINPP1 MIX23 MLEC MLF2 MLH3 MLLT10 MLXIP MMGT1 MNAT1 MOB1A MORF4L1 MOSPD1 MPPED2 MPV17 MPZL3 MRAS MRPL35 MRPS18B MRPS30 MRTO4 MSANTD2 MSH6 MSL1 MSL2 MSN MTCL2 MTDH MTF1 MTMR2 MTOR MTRR MTX3 MYADM MYO1C MYPOP MYSM1 NAA15 NAA50 NACA NAXE NBN NCAPD2 NCBP1 NCOA5 NCOR1 NDUFA13 NDUFAF4 NEBL NEK4 NEO1 NF1 NFAT5 NFE2L2 NFIB NKX3-1 NME6 NMT1 NNT NOLC1 NOP58 NPAS2 NPC1 NPDC1 NPEPPS NPM1 NPNT NR3C1 NR3C2 NR6A1 NREP NSD1 NSUN4 NUCKS1 NUCLEOLIN NUDT19 NUFIP2 NUP155 NUP210 NUP62 NUP98 NXN OLFML2A OPTN ORMDL3 OS9 OSBP OSBPL8 OTUD4 OTUD6B OXSR1 P4HA2 PA2G4 PABPC1 PACC1 PACS1 PAIP2 PAK1IP1 PAK2 PALS1 PANK3 PAPOLA PAPOLG PARG PARP1 PARVA PBX1 PCBP2 PCM1 PCSK6 PCYT1A PDCD11 PDE10A PDE4DIP PDK2 PDLIM5 PDP2 PDPK1 PDZD8 PEG10 PEX3 PFKFB2 PGBD4 PGM1 PHACTR2 PHACTR4 PHC3 PHLDA1 PHLDA3 PHLDB2 PHOSPHO2 PICALM PILRB PIP4K2C PITPNA PITRM1 PJA2 PKN2 PLEKHB2 PLXNA1 PMP22 PNISR PNMA1 PODXL POFUT3 POGK POLD1 POLDIP3 POLR2D POLR3A POLR3D POLR3F POM121 POM121C POMT2 PPFIA1 PPIF PPM1G PPP1CA PPP1R9B PPP2R5A PPP2R5E PPP4R2 PPP6C PPT1 PRCC PREB PRELID3B PRKAA1 PRKACB PRKCZ PRKDC PRKRA PROSER1 PRPF8 PRPS1 PRR14L PRR3 PRRC1 PRRC2A PRRC2C PRRG1 PSMA6 PSMD7 PSME3 PTBP1 PTCD3 PTEN PTGR3 PTPRF PTPRZ1 PUM2 PURB PWWP2A PXK PYCR1 QSER1 R3HDM2 RAB10 RAB22A RAB23 RAB5A RAB8A RABEP1 RABL6 RAD21 RAD23A RAD23B RAD52 RALGAPA2 RALGAPB RAN RAP2C RARB RASAL2 RASSF8 RBAK RBBP4 RBM10 RBM12B RBM15B RBM38 RBM41 RBM6 RBM7 RBSN RC3H2 RCN2 RCOR1 RCOR3 RDH11 RDX REV3L RGN RGS17 RHBDD1 RHOBTB3 RMND1 RNF121 RNF20 RNF212 RNF41 RNMT RNPS1 RO60 ROCK1 ROCK2 RPAP3 RPF2 RPL7A RPP14 RPRD1A RPRD1B RPS6KA3 RPS6KB1 RPUSD2 RRM2B RRP1B RSAD1 RSL1D1 RSPRY1 RSRC2 RTKN RUFY2 RUNDC1 SACS SAMD1 SAMD4B SAMD8 SAMTOR SAP30L SAR1A SAR1B SBNO1 SC5D SCAF1 SCAF11 SCAF4 SCARB1 SCD SCMH1 SCYL1 SEC22C SEC23A SEC24A SEC63 SECISBP2L SEL1L3 SELENOI SEMA3C SEPTIN6 SEPTIN7 SERINC1 SERPINH1 SF1 SF3B3 SF3B4 SFXN1 SGMS2 SH3KBP1 SH3PXD2A SH3RF1 SHOC2 SHPRH SIK2 SIK3 SIKE1 SIN3B SKIC3 SLAIN2 SLC1A4 SLC20A2 SLC22A23 SLC25A17 SLC26A2 SLC31A1 SLC33A1 SLC35A4 SLC35B4 SLC35D2 SLC35F5 SLC35F6 SLC39A10 SLC39A9 SLC46A3 SLC52A2 SLC52A3 SLC5A3 SLC5A6 SLC9A6 SLIRP SLK SMAD2 SMAD5 SMARCA2 SMARCA5 SMARCC1 SMC1A SMC4 SMC6 SMG7 SMIM13 SMU1 SNAPC3 SNN SNRNP35 SNX27 SOBP SOCS4 SOCS5 SOCS7 SOX4 SP1 SP140L SPAG9 SPATA13 SPCS2 SPCS3 SPEN SPRED2 SPRY4 SPTAN1 SPTBN1 SPTLC2 SRPRA SRPRB SRRM2 SRRT SRSF1 SRSF2 SS18L1 SSBP1 SSR1 SSRP1 ST3GAL6 ST6GAL1 ST7 STAG1 STAU1 STIP1 STK24 STK40 STRIP2 STS STT3B STX6 STYX SUCO SUFU SUZ12 SVIL SYNCRIP SYNJ2BP SYVN1 TAF10 TASOR2 TBC1D10B TBC1D20 TBC1D22B TBCD TBCEL TEPSIN TGIF2 TGOLN2 THAP2 THRAP3 THUMPD3 TIMELESS TIMM29 TJP1 TLCD3A TLN1 TM2D2 TM7SF3 TMA7 TMBIM6 TMED1 TMED10 TMED2 TMEM167A TMEM170A TMEM187 TMEM214 TMEM230 TMEM242 TMEM263 TMEM33 TMEM41A TMEM65 TMEM97 TMOD2 TMTC3 TMUB1 TNFAIP1 TNIK TNPO1 TNPO2 TNPO3 TNRC6B TOP2B TOX4 TP53BP1 TPM3 TPP1 TPR TRA2A TRAF7 TRAM2 TRAPPC10 TRAPPC11 TRIM28 TRIM37 TRIM44 TRIM65 TRIP11 TRMT13 TRMT61B TRNT1 TRRAP TSLIG3B TSPYL1 TTC33 TTLL5 TUBA1A TUBB TUBB4B TUBD1 TUBGCP4 TWF1 TXLNA TXLNG TXNL1 U2AF2 U2SURP UBA6 UBAP1 UBAP2L UBE2D3 UBE2G1 UBE2K UBE2V2 UBE2W UBE3C UBE4A UBN2 UBR4 UBXN2A UBXN2B UFL1 UGCG UGP2 UGT2B4 UHMK1 UNC119B UNC13B UPF1 UQCC6 UQCRQ URGCP USF3 USP1 USP10 USP12 USP21 USP40 USP46 USP48 USP9X UST UTP18 UTP4 UTRN VAMP2 VAMP3 VANGL1 VAPB VCF2 VDAC2 VGLL4 VIM VKORC1L1 VLDLR VPS13B VPS4A VPS54 VTI1A WAC WASHC4 WDFY3 WDR12 WDR3 WDR33 WDR6 WDR82 WIPF2 WSB2 WWC2 XPNPEP3 XPO5 XPOT YIPF5 YIPF6 YLPM1 YTHDF1 YWHAE YWHAQ YY1AP1 ZBED4 ZBTB11 ZBTB33 ZBTB38 ZBTB41 ZBTB43 ZBTB47 ZBTB7A ZC3H12C ZC3H13 ZC3H18 ZC3H7B ZC3HC1 ZCCHC3 ZDHHC20 ZDHHC5 ZFHX3 ZFP1 ZFP62 ZFP91 ZFYVE26 ZFYVE9 ZHX1 ZKSCAN1 ZMAT2 ZNF12 ZNF121 ZNF134 ZNF146 ZNF217 ZNF235 ZNF24 ZNF264 ZNF277 ZNF28 ZNF284 ZNF318 ZNF32 ZNF337 ZNF354A ZNF37A ZNF41 ZNF420 ZNF44 ZNF445 ZNF510 ZNF518B ZNF532 ZNF551 ZNF557 ZNF583 ZNF605 ZNF621 ZNF639 ZNF644 ZNF652 ZNF664 ZNF675 ZNF678 ZNF697 ZNF721 ZNF8 ZNF81 ZNF84 ZNF862 ZNF92 ZNHIT6 ZPR1 ZSCAN9

Column: 41420_2021_687_MOESM3_ESM.xlsx-Level5-Unnamed_3
Caption: of 9 time-ordered levels (denoted L1–L9). As shown in Fig. 2A and Supplementary Table **S2**  Supplementary Table S2
Genes (1263): AAGAB ABCA3 ABCC4 ABHD5 ABR ABRAXAS1 ACADVL ACKR3 ACTB ACTG1 ACTR1A ACTR2 ACTR3 ACVR1 ACVR1B ADAM9 ADAMTS12 ADAT1 ADD3 ADGRG6 ADGRL3 ADIPOR1 ADIPOR2 AFG2A AGO2 AGPAT5 AHCTF1 AK6 AKAP5 AKAP8 AKAP9 AKIRIN1 AKR1C2 AKR1C3 AKT1 AKT1S1 ALDH16A1 ALDH18A1 ALDH1A3 ALG1 ALG5 ALKBH5 ALMS1 ALPK3 ALYREF AMMECR1L ANGPTL4 ANKMY2 ANKRD13C ANKRD28 ANKRD33B ANKRD40 ANOS1 ANP32B AP1G1 AP1M1 AP2A1 APAF1 APEX1 APLP2 AQR ARCN1 ARF1 ARF4 ARF5 ARG2 ARHGAP12 ARHGAP42 ARHGDIA ARHGEF39 ARHGEF7 ARID2 ARID4B ARL1 ARL4A ARL8B ARLN ARMC8 ARMCX3 ARNT2 ARPC3 ARPC4 ARRDC4 ARSJ ASAP1 ASAP2 ASB13 ASB16 ASB6 ASPA ASPNAT ATF4 ATG16L1 ATG2A ATG3 ATG7 ATL3 ATN1 ATP13A3 ATP2A2 ATP2C1 ATP6V0A1 ATP6V1A ATR ATRX ATXN10 ATXN3 AUP1 AUTS2 B3GAT3 B3GNT5 B4GALT6 BACE2 BAG3 BAG6 BAMBI BAZ2B BBIP1 BBS4 BCAT1 BCL2 BCR BEND3 BLZF1 BMI1 BMP2 BOD1L1 BRCA1 BRD2 BRK1 BTBD3 C11orf24 C14orf119 C1R C1RL C1orf105 C1orf115 C1orf35 C2orf69 C3orf38 C5orf15 C5orf24 C6orf132 CA8 CACYBP CALM2 CAMSAP1 CAND1 CARM1 CASC3 CASP2 CASP3 CAV2 CBX1 CBX2 CBX8 CCDC14 CCDC184 CCDC9B CCNF CCNG1 CCNY CCP110 CCT3 CCT5 CCT7 CD164 CD226 CD274 CD2AP CD55 CD93 CD99L2 CDC40 CDIP1 CDK12 CDK13 CDK16 CDK17 CDK2 CDK20 CDK2AP1 CDK4 CDK5R1 CDK6 CDKN1A CDR2 CDYL2 CELF1 CELSR1 CEP162 CEP170B CEP63 CEP97 CERS2 CERS6 CFAP263 CHERP CHMP7 CHST3 CHST7 CHURC1 CIAO2B CLCN3 CLDND1 CLIC3 CLOCK CNEP1R1 CNN3 CNOT6 CNST CNTNAP3 COA7 COL15A1 COL19A1 COL4A1 COL4A2 COLGALT1 COPB1 COPZ1 COQ9 CPEB3 CPNE5 CPSF3 CPT1A CRCP CREB3L1 CREBL2 CRIP1 CRTC3 CRYBG3 CSGALNACT1 CSNK1D CSNK2A2 CSRP1 CSTF1 CSTF2T CTNND1 CTSA CTSL CTTN CUX1 CYBRD1 CYP2U1 DAD1 DAXX DCAF1 DCTD DCTN5 DCTN6 DCTPP1 DCUN1D1 DDA1 DDIT4 DDOST DDR1 DDX19A DDX21 DDX41 DEDD DEGS1 DENND11 DENND2B DERA DGKA DGKG DHDDS DHX34 DIAPH2 DICER1 DIRAS1 DMWD DMXL1 DNA2 DNAH17 DNAJB2 DNAJB9 DNAJC13 DNAJC9 DNM2 DOCK4 DOCK7 DPH3 DPM2 DPP9 DTX1 DTX3L DYNLL1 DYNLL2 DZIP1 E2F3 E2F4 E2F6 EEF1AKMT2 EFCAB11 EFHD2 EFTUD2 EHMT2 EIF2A EIF2AK4 EIF3E EIF3I EIF3J EIF4E2 EIF4EBP2 EIF4G1 EIF4G3 EIF6 ELAVL1 ELOC ELOVL1 ELOVL5 ELP1 EMILIN2 ENG ENO1 ENSA ENTPD4 ENTPD7 ENTREP3 EP300 EPHA4 EPS15 ERAP1 ERBB4 ERGIC2 ERMAP ESYT1 ETF1 ETS1 ETV3 EXOSC6 EXTL2 EZR FADD FAF2 FAM120A FAM135A FAM13B FAM20B FAM222B FAM3C FAM50A FAM53C FARS2 FBL FBRSL1 FBXL19 FBXO11 FBXO8 FERMT2 FERRY3 FGF7 FHDC1 FHL1 FHL3 FHOD3 FICD FIGN FITM2 FKBP14 FKBP1A FKTN FLNA FLOT1 FNIP2 FOXC1 FOXK2 FRA10AC1 FRK FRS2 FYRD1 FZD1 FZD6 G6PD GAB1 GABRB3 GADD45G GALNT11 GALNT16 GAPVD1 GAREM1 GATA3 GATAD1 GATAD2A GBP3 GCH1 GCLM GDE1 GDF11 GDI1 GFPT1 GGNBP2 GIN1 GJA1 GLB1 GLYR1 GMDS GMNN GNA11 GNAI1 GNAI2 GNAI3 GNAQ GNL3L GOLGA3 GOLPH3 GPATCH11 GPATCH2L GPBP1 GPC6 GPD2 GPN2 GPR27 GPRASP2 GRAMD1A GRB10 GRSF1 GSKIP GSTO1 GTF2F1 GTF3C2 HADHB HAPSTR1 HAUS2 HAUS3 HBS1L HDAC2 HDHD2 HEATR1 HECTD2 HECTD3 HECTD4 HERC1 HHEX HIF1A HIP1 HIPK3 HIVEP1 HK1 HMG20A HMGN3 HMOX2 HNRNPA0 HNRNPC HNRNPDL HNRNPF HNRNPR HPN HPS5 HSD17B7 HSPA8 HTATIP2 HTATSF1 HYCC1 IFI16 IFITM3 IFNGR2 IFT122 IFT54 IFT56 IGF1 IKBKE IL13RA1 IL17RB IL17RC IL1R1 IL4R IL7R ILF2 ILRUN INCENP INPP5F INTS13 IPO9 IQCJ-SCHIP1 IRF2 ISCA1 ISG20L2 ISOC1 ITCH ITGA2 ITGA3 ITGA8 ITGB1 ITGB8 ITPKB ITSN2 IVNS1ABP JADE3 JAGN1 JMY KARS1 KAT6A KATNBL1 KCNAB3 KCNJ2 KCNJ8 KCNK6 KCTD10 KCTD12 KCTD15 KDELR1 KDM3B KIDINS220 KIF21A KIT KLHL18 KLHL24 KLHL42 KLHL9 KLRD1 KMT5B LACC1 LAMTOR1 LBR LDAF1 LDLRAD4 LEPROTL1 LGR4 LHFPL2 LIMCH1 LIMK1 LMAN2 LMBRD2 LMNB2 LPCAT1 LPCAT3 LPCAT4 LPL LPP LRCH1 LRP10 LRRC45 LRRC59 LRRC8B LRRC8D LRSAM1 LTAP1 LXN LYPLA2 LYRM7 MAD2L1BP MAN1A1 MAN2A1 MAP1B MAP2K4 MAP3K1 MAP3K10 MAP3K14 MAP3K3 MAP3K4 MAP3K7 MAPK6 MAPK8IP1 MAPKAPK5 MARCKS MARK1 MAST4 MAZ MBD2 MBD4 MBTPS2 MCAM MCL1 MCM6 MCRIP2 ME1 MEA1 MECP2 MED1 MED13 MED7 MED8 MEN1 MESD MET METTL14 METTL22 MFHAS1 MGAT4B MID1 MINK1 MINPP1 MKI67 MKLN1 MLEC MLF1 MLH3 MLXIP MMP11 MOB1A MOB1B MON1B MPL MPLKIP MPPED2 MPV17 MPZL2 MRPL3 MRPS9 MSN MSRB2 MTDH MTFMT MTIF2 MTMR2 MTOR MTRF1 MTRR MTUS1 MVP MXI1 MYBBP1A MYDGF MYEF2 MYL12A MYO1B MYO1C MYO1D MYO5B NAA20 NAB1 NAB2 NAE1 NAIF1 NAMPT NAP1L1 NAPG NARS1 NAV1 NAXE NBPF10 NCALD NCAPD2 NCK2 NCR3LG1 NDUFA9 NDUFAF4 NECTIN2 NEDD1 NEDD4L NEK7 NEK8 NELFE NETO2 NEU1 NFATC3 NFE2L2 NFIC NHLRC3 NHS NIN NIPA2 NIT1 NLGN2 NME6 NOL10 NOLC1 NPAS2 NPLOC4 NPNT NQO1 NR2F1 NR2F6 NR3C1 NR3C2 NRAS NRBF2 NRSN2 NSF NSMF NSUN2 NSUN5 NT5C2 NT5C3A NT5C3B NT5DC2 NUCKS1 NUDT19 NUMB NUP205 NUP93 NUPR1 NXN OAT OLA1 OPA3 ORAI2 OSBPL10 OSBPL8 OSMR OSR1 OSTM1 OTUD6B P2RX4 P4HA2 PACS1 PACS2 PAK1IP1 PALB2 PAN2 PANK1 PAPOLA PAPOLG PAPPA PARD6B PARD6G PARVA PARVB PAXBP1 PBX1 PBX2 PCBD1 PCBP2 PCDH1 PCDHB14 PCDHGA12 PCDHGC5 PCGF3 PCYT1A PDCD4 PDE10A PDE4D PDGFB PDGFRA PDLIM5 PDPK1 PDPR PDXK PEBP1 PFN1 PGAP6 PGBD4 PGD PGM3 PHAX PHC2 PHF1 PHIP PHLDA3 PHOSPHO2 PHPT1 PIAS4 PICALM PIGF PIGQ PIK3R3 PIKFYVE PISD PITPNA PITRM1 PJVK PLAAT3 PLAU PLBD2 PLCL1 PLEKHA3 PLEKHH1 PLEKHM2 PLXNB2 PM20D2 PMEPA1 PMP22 PNMA1 PNP PNPLA2 PNRC2 PODXL PODXL2 POFUT3 POLB POLD1 POLDIP3 POLR3A POLR3D POLR3F POMP POMT2 PPARA PPARG PPFIA1 PPFIBP1 PPIG PPIH PPM1G PPP1CA PPP1CC PPP1R11 PPP1R12C PPP2R2A PPP2R5A PPP3R1 PPP4R2 PPP6C PPP6R1 PPRC1 PRDX4 PRDX6 PREB PRELID3B PREX1 PRIM1 PRIM2 PRKAA1 PRKCZ PRKD2 PRKDC PRMT5 PRMT6 PROSER1 PRPF4 PRPS1 PRR13 PRR14L PRR5 PRR5L PRRG1 PRUNE1 PSMB2 PSMB3 PSMB5 PSMC4 PSMD12 PSMD7 PSME3 PSMG1 PSPH PTBP3 PTDSS1 PTDSS2 PTEN PTER PTGR3 PTMA PTMS PTP4A2 PTPRU PUS1 PXDN PXK RAB11B RAB15 RAB1A RAB22A RAB23 RAB32 RAB5C RABEP1 RABGEF1 RABIF RAC1 RACGAP1 RAD17 RAD21 RAD23A RAD23B RAD50 RAE1 RAI1 RAI14 RALGAPA2 RALGPS2 RANGAP1 RAP1GAP2 RAP1GDS1 RARA RARB RARS2 RASAL2 RASSF8 RAVER1 RBBP4 RBM10 RBM14 RBM15B RBM19 RBM3 RBM38 RBM41 RC3H2 RCC2 RCN2 RDH10 RECQL REV3L RFC2 RFFL RGN RGS4 RHBDD1 RHOBTB3 RIOK2 RNF121 RNF122 RNF187 RNF19B RNF24 RNF26 RNF41 RNH1 RNMT RNPS1 RPAP2 RPAP3 RPL12 RPL19 RPL22L1 RPL28 RPN2 RPRD1B RPS11 RPS16 RPS2 RRAGD RREB1 RRP1B RSBN1 RSPRY1 RTN4 RTN4IP1 RTP4 RTRAF RWDD3 SACK1G SACS SAE1 SAMD5 SAT1 SBF1 SBF2 SCAF1 SCAF11 SCAF4 SCARB1 SEC24C SECISBP2 SELENOF SELENON SELENOS SELENOT SERPINB9 SERPINE2 SERPINH1 SETD1B SF1 SF3B6 SFXN1 SGK1 SGPL1 SH3GLB1 SH3RF1 SHE SHISA5 SIGLEC14 SIGMAR1 SIK2 SIKE1 SKIC8 SKIDA1 SKP2 SLAIN2 SLC10A7 SLC11A2 SLC12A7 SLC16A7 SLC1A5 SLC22A23 SLC25A22 SLC25A44 SLC29A1 SLC30A7 SLC35D1 SLC35F5 SLC35F6 SLC38A7 SLC39A10 SLC39A6 SLC39A9 SLC3A2 SLC44A1 SLC46A1 SLC46A3 SLC47A1 SLC52A2 SLC61A1 SLC8B1 SLC9A6 SLC9B2 SMARCA2 SMARCAL1 SMG7 SMURF2 SNAPC1 SNAPC3 SND1 SNRPC SNX27 SNX5 SOCS5 SOD2 SOX11 SPARC SPCS3 SPEN SPHK1 SPINDOC SPR SPRY4 SPTLC2 SQSTM1 SRM SS18 SSBP1 SSBP4 SSR1 SSRP1 SSX2IP ST3GAL6 ST6GAL1 STAG1 STAG2 STAMBP STARD7 STAT4 STAT6 STK40 STMN1 STN1 STRIP2 STX11 STX4 SUCO SUFU SULT1A2 SUMF2 SUSD2 SVIP SYNCRIP SYNE1 TAB3 TAF4 TAGLN TANGO6 TAP1 TATDN2 TBC1D20 TBCB TBCEL TBL1X TBPL1 TCEAL1 TCEAL3 TCERG1 TCF12 TCF4 TDP2 TEAD4 TEDC1 TEPSIN TFAP4 TFDP2 TGFBRAP1 TGOLN2 THAP2 THOC2 THOC5 THY1 TIMCC TIMM13 TIMM29 TIMP1 TIMP2 TIPIN TJP1 TLCD3A TLCD5 TM2D2 TM7SF3 TMA7 TMCC1 TMCO6 TMED1 TMED10 TMED5 TMED7 TMED9 TMEM117 TMEM127 TMEM131L TMEM134 TMEM164 TMEM165 TMEM167A TMEM178B TMEM187 TMEM214 TMEM230 TMEM242 TMEM245 TMEM267 TMEM65 TMEM98 TMOD2 TNC TNFAIP1 TNFRSF10A TNFRSF10B TNFRSF11B TNPO3 TNRC18 TOGARAM2 TOM1 TOP2B TP53 TP53BP1 TP53BP2 TPM3 TPM4 TPP1 TPX2 TRAM1 TRAPPC11 TRAPPC14 TRIM13 TRIM27 TRIM44 TRIM47 TRIOBP TRIR TRMT13 TRMT61B TRPS1 TRRAP TSG101 TSLIG3B TSPAN6 TSR1 TSSC4 TTC13 TTC38 TTC9C TTF2 TTLL12 TUBGCP3 TULP4 TWF1 TXLNA TXNDC15 TXNL1 U2SURP UBAP1 UBAP2L UBE2D3 UBE2G1 UBE2J1 UBE2S UBE2T UBN2 UBR2 UBXN7 ULK1 UPF1 USP1 USP12 USP32 USP37 USP51 UTP14A UTP18 VAT1 VAV3 VCP VDAC2 VGLL4 VLDLR VMA21 VPS16 VPS33A VPS37C VTI1A VWA1 WASHC3 WBP1L WDR33 WDR4 WDR73 WEE1 WIZ WLS WNT5A WWC2 WWP1 XPOT XXYLT1 YAE1 YIPF1 YIPF5 YIPF6 YLPM1 YWHAH ZBED4 ZBTB10 ZBTB11 ZBTB16 ZBTB24 ZBTB33 ZBTB38 ZBTB4 ZBTB43 ZBTB6 ZC3H15 ZC3H18 ZCCHC14 ZCCHC3 ZDHHC15 ZDHHC5 ZFAND1 ZFHX3 ZFP69B ZFYVE26 ZMIZ2 ZMPSTE24 ZMYM2 ZMYND11 ZNF134 ZNF138 ZNF146 ZNF148 ZNF200 ZNF202 ZNF207 ZNF217 ZNF267 ZNF292 ZNF337 ZNF346 ZNF385A ZNF394 ZNF44 ZNF445 ZNF446 ZNF451 ZNF473 ZNF493 ZNF510 ZNF532 ZNF543 ZNF551 ZNF605 ZNF621 ZNF638 ZNF646 ZNF652 ZNF787 ZNF800 ZNF81 ZNF84 ZNF862 ZNF92 ZSCAN29 ZSWIM3 ZWILCH
